Paper: PMC8556104
Gene lists read by software from the paper's tables and supplementary files (Rummagene). Names were converted to human gene symbols, whatever the organism studied; row order is not kept.

Column: BMRI2021-4118216.nxml--Gene_ID
Caption: central genes in the PPI network. The top 28 central genes are shown in **Table 3**  The top 28 differentially expressed genes in TLERPL37VAMP2IL8ADRA2ATPT1S1PR3FOS
Genes (5): GAP43, EFNA5, PRKCB, ABLIM2, CEP170B

Column: BMRI2021-4118216.nxml--Gene
Caption: central genes in the PPI network. The top 28 central genes are shown in **Table 3**  The top 28 differentially expressed genes in TLERPL37VAMP2IL8ADRA2ATPT1S1PR3FOS
Genes (7): MT-ND4, MT-ND1, MT-CO2, MT-CYB, C3AR1, MT-ATP6, JUN

Column: BMRI2021-4118216.nxml--Gene_1
Caption: central genes in the PPI network. The top 28 central genes are shown in **Table 3**  The top 28 differentially expressed genes in TLERPL37VAMP2IL8ADRA2ATPT1S1PR3FOS
Genes (7): MT-ND2, RPS23, MT-ND5, MT-ND6, MT-ND3, MT-ND4L, RPS27

Column: BMRI2021-4118216.nxml--Gene_2
Caption: central genes in the PPI network. The top 28 central genes are shown in **Table 3**  The top 28 differentially expressed genes in TLERPL37VAMP2IL8ADRA2ATPT1S1PR3FOS
Genes (7): RPS18, RPS29, RPL34, RPS13, MT-ATP8, RPS12, RPL9

Column: BMRI2021-4118216.nxml--Gene_3
Caption: central genes in the PPI network. The top 28 central genes are shown in **Table 3**  The top 28 differentially expressed genes in TLERPL37VAMP2IL8ADRA2ATPT1S1PR3FOS
Genes (7): S1PR3, VAMP2, FOS, ADRA2A, TPT1, CXCL8, RPL37
